Paper: PMC6375307 (part 2 of 5)
Gene lists read by software from the paper's tables and supplementary files (Rummagene). Names were converted to human gene symbols, whatever the organism studied; row order is not kept.

Column: NIHMS1512053-supplement-Sup_Table_7.xlsx-7c-Unnamed_8
Caption: enrichment in genes related to synaptic transmission, cellular junctions, and ionic transmission (Fig. 4a,b, **Supplementary Table 7**)
Genes (1419): ABAT, ABCB9, ABCC5, ABHD13, ABHD17A, ABHD18, ABI2, ABLIM2, ABTB1, ACAD8, ACAP3, ACOT2, ACOT9, ACOX1, ACTA2, ACTL6B, ACTN1, ACTN4, ACTR5, ACVR1B, ADAM19, ADAM22, ADAM23, ADAM33, ADAMTS10, ADCY2, ADGRA1, ADGRB1, ADGRB2, ADGRB3, AFMID, AGAP1, AGAP2, AGAP3, AGAP5, AGFG2, AHI1, AK4, AKAP5, AKAP8L, AKR7A3, AKT1S1, ALDH5A1, ALDOA, ALKBH4, AMD1, AMER2, AMFR, AMIGO1, AMOTL2, ANAPC16, ANAPC2, ANAPC5, ANGPTL2, ANKH, ANKRD11, ANKRD16, ANKRD24, ANKRD36, ANKRD52, ANKRD54, ANKS1B, ANXA7, ANXA9, AP1M1, AP3S2, AP4S1, AP5Z1, APAF1, APOLD1, APPL1, ARFGAP3, ARFIP1, ARHGAP26, ARHGAP44, ARHGEF1, ARHGEF10L, ARHGEF17, ARHGEF7, ARL1, ARL10, ARL5A, ARMC9, ARPC2, ARPP21, ARRB2, ARRDC1, ARSA, ASIC3, ASPA, ATG4B, ATM, ATP2B1, ATP2B2, ATP2B4, ATP2C1, ATP5MK, ATP6V0C, ATP8A1, ATP9A, ATP9B, ATRN, AVL9, AVPI1, AZIN1, B4GALT7, BABAM1, BAIAP2, BASP1, BCAS4, BCKDHB, BCL2L13, BCLAF1, BDH1, BEST1, BHLHE40, BIN1, BLTP3B, BMPER, BRD2, BRDT, BRPF3, BRSK2, BTBD2, BTBD7, BTBD9, BTN3A1, C11orf58, C15orf61, C1QL3, C1QTNF4, C1orf167, C2orf72, C3, C4B, C5orf22, C5orf24, C6orf62, C8orf44-SGK3, CA4, CABLES2, CABP1, CACNA1B, CACNA1C, CACNA1H, CACNG8, CACTIN, CADM2, CADPS, CALCOCO2, CALN1, CAMK1D, CAMK2A, CAMK4, CAMKK1, CAMSAP1, CAND1, CAPN10, CAPN7, CAPS, CAPZA1, CAPZA2, CARD19, CATSPER2, CBFA2T2, CBFB, CBX5, CBX6, CCDC124, CCDC174, CCDC57, CCDC85A, CCNK, CCNL1, CCSAP, CCT8, CCZ1B, CD2BP2, CD46, CD47, CDC16, CDC42BPA, CDC42BPB, CDH22, CDK12, CDK9, CEBPZOS, CELF1, CELF5, CELSR2, CENATAC, CENPVL1, CEP104, CEP78, CERK, CERS4, CES4A, CFAP36, CFLAR, CFP, CHDH, CHERP, CHKA, CHLSN, CHMP2A, CHN1, CHRM4, CHRNA7, CHST3, CHTOP, CIB1, CISD2, CKMT1B, CLASP2, CLASRP, CLBA1, CLDN15, CLIP2, CLPX, CLSTN1, CLSTN2, CLTB, CLUH, CMPK2, CNIH4, CNNM3, CNTN4, CNTNAP3B, COL6A1, COMMD10, COPS8, COQ4, COQ7, CORO7-PAM16, COX18, COX19, CPEB1, CPLANE2, CPT1A, CPT1C, CRELD1, CRH, CRK, CRLF3, CRTAP, CRTC1, CRTC3, CRYZL1, CSAD, CSMD1, CSNK1E, CSRP1, CTNNA2, CTSB, CUX2, CXCR5, CYB5R3, CYCS, CYP2U1, CYP4X1, DACT3, DAGLB, DAP3, DBNL, DCAF15, DCAF16, DCTN3, DCTN6, DDHD2, DDI2, DDRGK1, DDX17, DDX24, DDX5, DDX6, DENND4B, DENND5A, DENND5B, DENND6A, DESI1, DFFA, DGAT2, DGCR8, DGKE, DGKI, DGKZ, DHCR7, DHFR, DHRS4L2, DHTKD1, DHX33, DIP2A, DIPK1B, DIPK2A, DIS3, DKK3, DLGAP2, DLST, DMAC2L, DNAJC18, DNAJC24, DNAL1, DNM1, DNM2, DOCK5, DPH1, DPH2, DPP10, DPP6, DPP8, DRC2, DSTN, DTNA, DUSP22, DVL1, DYNLL1, DYNLRB1, EBP, ECHDC2, EFHD1, EFNB2, EFR3A, EGR1, EHD4, EIF1, EIF2AK2, EIF2AK3, EIF2B5, EIF3F, EIF3K, EIF3M, EIF4A2, EIF4A3, EIF4E, EIF4H, EIF5, EIF6, ELAPOR1, ELAVL1, ELAVL3, ELOC, EMC4, EML1, ENOPH1, ENOSF1, ENSA, ENTPD2, ENTPD3, ENTPD4, ENTREP2, EPDR1, EPM2AIP1, EPS15L1, ERC2, ERCC1, ERICH3, ERLIN2, ETV5, EXOC3, EXOC7, EXOSC10, EXOSC2, EXOSC3, EXOSC6, EXTL3, F11R, FAABTP, FADS6, FAM120AOS, FAM131B, FAM131C, FAM149A, FAM153A, FAM177A1, FAM20B, FAM20C, FAM220A, FAM43A, FAM90A1, FASTK, FBLN7, FBRS, FBXL16, FBXL18, FBXO27, FBXO41, FBXO7, FBXW2, FBXW5, FCF1, FCSK, FDFT1, FDPS, FEM1B, FEZ1, FGD2, FHIP2B, FHOD3, FILIP1L, FIP1L1, FKBP3, FLCN, FLNA, FLNB, FMC1-LUC7L2, FMN2, FNDC3A, FOXRED2, FRMD4A, FRRS1L, FRYL, FSHR, FZD3, G6PC3, GAA, GABBR1, GABPB2, GABRB2, GABRQ, GAL3ST3, GALNT15, GALNT17, GAPVD1, GATD1, GBF1, GDF1, GET1, GET4, GFOD1, GFOD2, GGT5, GINM1, GIPC1, GJC1, GLB1L3, GLCCI1, GLS, GLS2, GLTPD2, GMEB2, GMPS, GNAL, GNAO1, GNAQ, GNB2, GNG7, GNL3L, GNPTG, GOLGA3, GOLGA7B, GOLGA8A, GOLGA8B, GON4L, GOSR1, GPATCH2L, GPATCH3, GPD1L, GPI, GPN2, GPR26, GPR75-ASB3, GPRC5B, GPT2, GRAMD1B, GRIA2, GRIA4, GRIK5, GRIN1, GRIN2A, GRSF1, GSE1, GSTCD, GTF2H3, GTF2H4, GTF2H5, GTF3C2, GTPBP6, GUK1, GUSB, GYG1, GYS1, H2AZ2, H3-3A, H3-3B, HACD2, HADHB, HAP1, HARS1, HCN2, HDAC10, HDAC5, HECTD4, HIF3A, HIP1R, HIPK2, HIPK3, HIVEP2, HLA-A, HLA-C, HLA-E, HMG20A, HNRNPA2B1, HNRNPA3, HNRNPAB, HNRNPLL, HNRNPUL1, HOMER2, HOOK3, HPCAL4, HR, HRH2, HS6ST3, HSD11B1L, HTRA1, ICA1L, ICMT, ICOSLG, ID3, IDH2, IDUA, IFNAR1, IFT140, IFT172, IFT22, IFT80, IGFBP7, IGIP, IGSF8, IL3RA, IL4R, ILRUN, INCA1, INCENP, ING5, INIP, INO80E, INPP1, INPP4A, INPP5B, INPP5D, INPP5E, INTS11, IPO11, IPO5, IPO7, IPO9, IQCC, IQSEC1, IRF2BP2, IRGQ, IRS2, ISCU, ISG20L2, ITIH5, IVD, JADE1, JADE2, JAKMIP3, JMJD1C, JUN, KANSL1, KANSL1L, KAT8, KATNAL1, KATNBL1, KCNA2, KCNC1, KCND3, KCNH3, KCNIP3, KCNIP4, KCNJ3, KCNK12, KCNK3, KCNMA1, KCNQ3, KCNT1, KCTD18, KDM3A, KHSRP, KIAA0930, KIAA1143, KIAA1614, KIF13B, KIF1C, KIF21B, KIF3A, KIF3B, KIF5A, KLC4, KLHL17, KLHL21, KLHL27, KMT5B, KPNA3, KRABD3, KRI1, KSR1, KYAT1, L2HGDH, L3MBTL1, LAMB2, LAMP1, LAMTOR4, LARP1B, LDLRAD4, LEUTX, LHFPL6, LHX2, LIMS2, LIN54, LIPA, LMF1, LMF2, LMNB2, LMO4, LMTK2, LMTK3, LNPK, LONP2, LONRF2, LOXHD1, LPCAT4, LRCH3, LRP1, LRP4, LRRC8C, LRRN2, LRRTM4, LRTM2, LSAMP, LSM3, LTBP3, LTO1, LUC7L, LURAP1, LYRM7, LYSMD2, LZTFL1, LZTS3, MAFG, MAGI1, MAGI2, MAGI3, MALSU1, MAN1A1, MAN1C1, MAN2A2, MAP2K7, MAP3K9, MAP6, MAPK1, MAPK11, MAPK8IP1, MARK3, MAT2A, MAVS, MBNL2, MBOAT7, MCL1, MCM4, MCTS1, MDC1, MDM4, MED18, MED25, MED6, MEF2C, MEF2D, MEGF8, MEIS3, MESD, METTL16, METTL21A, METTL2A, METTL2B, METTL6, MFN1, MGAT4A, MGST3, MIA3, MICOS10, MICU1, MINDY3, MMP17, MMP23B, MMUT, MN1, MNMIP1, MORF4L1, MPDU1, MPRIP, MPV17L, MRAS, MROH1, MROH6, MRPL28, MRPL53, MRPS10, MRPS18C, MRPS21, MRPS25, MRPS5, MRTFB, MRTO4, MSI2, MST1, MT1A, MT3, MTCL2, MTCL3, MTDH, MTFMT, MTHFS, MTMR12, MTMR9, MUC4, MUC6, MVB12B, MVD, MXRA7, MYH10, MYO10, MYO18A, MYO1C, N4BP1, NAAA, NACC2, NADK, NADK2, NAGK, NALCN, NASP, NBPF1, NBPF10, NBPF12, NBPF14, NBPF15, NCAM2, NCK1, NCKIPSD, NDFIP1, NDOR1, NDRG3, NDRG4, NDST1, NDUFA12, NDUFA5, NDUFAF5, NDUFB1, NDUFB7, NDUFC1, NDUFC2, NDUFS1, NDUFV3, NECTIN1, NEFH, NEIL1, NF2, NFASC, NFIA, NFIX, NFRKB, NHERF2, NIPAL3, NKAIN2, NKIRAS1, NLGN2, NMD3, NMRAL1, NMRK1, NMT2, NOL6, NOL8, NOL9, NOMO2, NOP16, NOP53, NOS1, NOVA2, NPAS3, NPDC1, NPIPA1, NPIPA5, NPIPB3, NPIPB5, NPLOC4, NPM2, NPTN, NPTX1, NRG3, NRXN1, NRXN3, NSD2, NSD3, NSMCE2, NSMF, NSUN2, NSUN4, NT5DC3, NTRK2, NUAK1, NUCKS1, NUDC, NUDT3, NUDT4, NUP160, NUP88, OAZ1, OGA, OGFOD3, OPA1, OPA3, OPCML, ORAI2, OSGEP, OSGEPL1, OSTM1, OTUD7B, PAAF1, PABPC3, PACSIN1, PAFAH1B2, PAICS, PAIP1, PAK2, PALM, PANK2, PANX1, PAPOLA, PAQR3, PARN, PARP8, PARVB, PATJ, PBX1, PCDH9, PCDHB4, PCGF2, PCLO, PCNX2, PDCD11, PDCD7, PDCL, PDE4DIP, PDF, PDGFB, PDK4, PDLIM1, PDPK1, PDZD2, PDZD7, PER1, PEX14, PEX26, PEX5L, PFKP, PFN2, PGBD5, PGPEP1, PGRMC2, PGS1, PHACTR4, PHAX, PHF10, PHF7, PI16, PI4KA, PIAS3, PIDD1, PIGG, PIGX, PIP5K1A, PISD, PITPNM2, PKD1, PKD2, PKN1, PKNOX1, PLAC9, PLAGL2, PLCB1, PLCXD1, PLD2, PLD3, PLEKHA2, PLEKHA6, PLEKHF1, PLEKHH1, PLIN2, PLPP3, PLTP, PLXNA1, PLXNA2, PLXNC1, PML, PNOC, PNPLA2, POFUT2, POGZ, POLD2, POLR1A, POLR1B, POLR1E, POLR2F, POLR2J, POLR2J2, POLR2J3, POMT1, POU6F1, PPFIBP1, PPHLN1, PPIA, PPIL2, PPM1A, PPM1K, PPP1R12B, PPP1R3E, PPP2R2D, PPP2R3B, PPP6R1, PPP6R2, PPRC1, PRCP, PRDM8, PRKAA1, PRKAR2A, PRKCA, PRKCG, PRKCSH, PRKD3, PRMT1, PRODH, PRRC2A, PRRG3, PSD, PSEN2, PSIP1, PSMA5, PSMB7, PSMD1, PSMD11, PSMD12, PSMD8, PSPH, PSPN, PTCD1, PTEN, PTGDS, PTGES3L-AARSD1, PTGIS, PTGR1, PTGR2, PTK2, PTPDC1, PTPN2, PTPRA, PTPRN2, PTPRO, PTTG1IP, PUS1, PYCR1, QTRT1, R3HDM2, RAB11FIP3, RAB11FIP4, RAB14, RAB2B, RAB3GAP1, RAB4B, RAB5A, RAB6A, RAB6B, RABGEF1, RABL2A, RABL6, RAD1, RAD54L2, RADIL, RALYL, RANBP2, RAP1GAP, RAPGEF6, RAPGEFL1, RASA4, RASA4B, RASD1, RASGRP2, RBAK, RBBP4, RBBP9, RBFOX1, RBFOX2, RBM19, RBM39, RBM4, RBM6, RBM8A, RCBTB2, RCC1L, RCCD1, REEP2, RELT, REPS1, RER1, RERG, RETREG3, RFC2, RGP1, RGS11, RGS4, RHEBL1, RHOJ, RHOT2, RIC8B, RINL, RMND5A, RMND5B, RNASEH1, RNF103, RNF115, RNF130, RNF149, RNF208, RNF217, RNF24, RNPEP, ROBO3, RPL14, RPL24, RPL37, RPL37A, RPP14, RPP38, RPS13, RPS2, RPS20, RPS21, RPS23, RPS3A, RPS8, RPUSD1, RRAGB, RRP36, RRP7A, RSL1D1, RTN4RL1, RUNX1T1, RUSC2, SAFB2, SAMD8, SAMHD1, SAR1A, SAV1, SC5D, SCAF4, SCAP, SCNN1D, SDF4, SDHAF4, SEC14L2, SEC16A, SEC31B, SELENOO, SEMA4F, SENP2, SERBP1, SERF1B, SERP1, SF3B3, SFXN1, SGK1, SGK2, SGSH, SGSM2, SH3BP5L, SH3PXD2A, SHANK2, SHANK3, SHC1, SHC2, SHE, SHISA9, SHISAL1, SHROOM1, SHROOM2, SIDT2, SIGLEC10, SIK1, SIK2, SIRT2, SKAP2, SLC11A1, SLC12A2, SLC17A5, SLC20A2, SLC25A10, SLC25A16, SLC25A29, SLC25A3, SLC25A32, SLC25A33, SLC25A4, SLC25A45, SLC26A11, SLC27A1, SLC29A1, SLC2A6, SLC2A8, SLC30A9, SLC35B3, SLC35B4, SLC35D4, SLC35E2B, SLC35E3, SLC35H1, SLC39A10, SLC39A4, SLC43A1, SLC43A2, SLC4A10, SLC5A11, SLC60A1, SLC6A7, SLC75A1, SLC9A6, SLIT1, SLX4, SMAD4, SMAD9, SMARCA4, SMIM43, SMIM7, SMPD4, SMYD4, SNAP23, SNRNP48, SNRNP70, SNRPD3, SNRPN, SNX1, SNX21, SNX22, SNX3, SNX4, SOAT1, SOCS7, SOD2, SOWAHB, SOX4, SP2, SPAG9, SPDYE3, SPECC1L, SPEN, SPG7, SPPL3, SPRED2, SPSB3, SPTB, SPTBN4, SRC, SRCIN1, SRGAP3, SRP54, SRPK2, SRRM2, SRRM4, SSBP4, SSH3, SSR1, SSR3, STAMBP, STEEP1, STK11, STK35, STMN2, STMN4, STPG1, STRIP2, STX16, STXBP1, STXBP5L, STYXL1, SUGT1, SULF2, SULT1A1, SUPT5H, SV2B, SVIL, SYN2, SYNC, SYNPO2, SYT12, SYT15, SYT3, SYT7, SYVN1, TACC1, TADA2A, TADA2B, TAF1, TAF13, TAF1D, TAF6, TAF8, TAFA2, TANGO6, TATDN3, TBC1D2B, TBC1D3F, TCAF1, TCAP, TCF20, TCF25, TCF3, TCOF1, TCP11L1, TCTA, TDG, TDRD7, TENT2, TENT4A, TEPSIN, TEX261, TFDP2, TFG, TFRC, TGM2, THNSL2, THRB, TIMM29, TIMM44, TIMM50, TIPE1, TIPRL, TLE1, TLE4, TLK2, TM9SF4, TMED4, TMEM108, TMEM132A, TMEM134, TMEM163, TMEM165, TMEM168, TMEM175, TMEM181, TMEM245, TMEM25, TMEM268, TMEM278, TMEM63C, TMEM67, TMEM80, TMEM97, TMPO, TMT1A, TMTC2, TNFRSF25, TNK2, TNKS2, TNRC18, TNRC6B, TOMM40, TOR1B, TPD52, TRA2B, TRAPPC10, TRAPPC11, TRAPPC12, TRAPPC3, TRIM46, TRIM56, TRIM69, TRIM9, TRMT2A, TRO, TSEN2, TSLIG3C, TSPAN13, TSSC4, TTC19, TTC38, TTC9C, TTLL3, TUB, TUBA1C, TULP3, TUT1, TUT4, TWF1, TXNDC15, UAP1, UBAP1L, UBE2D3, UBE2H, UBE2L5, UBE2V2, UBFD1, UBL5, UBP1, UBXN10, UBXN11, UCHL1, UCK2, UFD1, UGGT2, UGT8, ULK1, UNC13A, UNC13B, UPF3A, UPP1, URB1, URI1, USP2, USP33, VAPA, VEZF1, VHL, VIM, VMO1, VMP1, VPS13D, VPS36, VPS39, VPS41, VPS4A, VPS53, VWA5B2, WASF2, WASF3, WDFY3, WDR37, WDR5, WDR82, WIPF1, WIPF3, WNK2, WNT5B, XIAP, XPNPEP1, XPNPEP3, XPOT, XRCC5, YBX3, YIPF4, YJU2B, YY1, ZBTB4, ZBTB42, ZBTB45, ZBTB46, ZBTB47, ZC3H8, ZCCHC3, ZDHHC11, ZDHHC11B, ZDHHC18, ZDHHC24, ZDHHC4, ZDHHC8, ZER1, ZFAND3, ZFP30, ZFP41, ZFTRAF1, ZFYVE1, ZGLP1, ZMAT3, ZNF160, ZNF181, ZNF207, ZNF213, ZNF248, ZNF254, ZNF264, ZNF320, ZNF324B, ZNF326, ZNF346, ZNF383, ZNF418, ZNF423, ZNF43, ZNF44, ZNF461, ZNF517, ZNF528, ZNF557, ZNF581, ZNF587, ZNF598, ZNF609, ZNF611, ZNF629, ZNF688, ZNF692, ZNF704, ZNF707, ZNF718, ZNF737, ZNF746, ZNF764, ZNF776, ZNF782, ZNF787, ZNF814, ZNF83, ZNF839, ZNF853, ZNF875, ZNG1B, ZNG1E, ZNHIT2, ZSCAN30, ZYG11B

Column: NIHMS1512053-supplement-Sup_Table_5.xlsx-5b-Unnamed_5
Caption: a module enriched in editing sites that had significant association with diagnosis (Fig. 2d, **Supplementary Table 5**)
Genes (746): AAK1, ABCA5, ABI1, ACBD6, ACBD7, ACER3, ACOX1, ACSL6, ADAM20, ADAM23, ADAMTSL4, ADARB1, ADCYAP1R1, ADGRA1, ADGRB3, ADGRL3, AEBP2, AFF4, AFG1L, AGBL2, AHI1, AHNAK2, AHR, AKAP6, AKT2, AKT3, ALMS1, ANAPC16, ANAPC5, ANK2, ANK3, ANKIB1, ANKRD10, ANKRD13C, ANKRD28, ANKRD30BL, ANKRD36, ANKRD36B, ANKS1B, ANO5, AP3B2, AP3S2, AP4S1, AP5B1, APAF1, APOOL, ARB2A, ARFGEF3, ARHGAP26, ARHGEF12, ARHGEF15, ARHGEF18, ARID1B, ARIH2, ARL16, ARL4C, ASXL2, ASXL3, ATAD3B, ATG12, ATG14, ATP1A3, ATP9A, ATRNL1, ATXN3, B2M, BAZ2B, BBOF1, BCAS4, BCAT1, BLTP1, BPNT1, BRINP3, C11orf58, C15orf61, C19orf12, C2CD5, C2orf72, CABP1, CACNA1B, CACNA1D, CACNB4, CACNG8, CADM1, CADM2, CADPS, CALCOCO2, CAMK2A, CARD6, CASKIN1, CBFA2T2, CBX5, CCDC144A, CCDC73, CCDC88A, CCDC88B, CCNL2, CCNT1, CCNYL1, CCPG1, CDH10, CDH18, CDH9, CDK13, CDKL1, CDS2, CEBPZ, CELF1, CELF2, CELF5, CENATAC, CEP104, CEP97, CERCAM, CERS2, CFAP126, CHD8, CHKA, CHL1, CHP1, CILK1, CIPC, CLASP2, CLCC1, CLN8, CMC2, CMKLR2, CNBP, CNNM1, CNTN1, CNTNAP2, COX11, COX18, CPNE1, CPT1A, CRCP, CRLF3, CRTC1, CRYM, CRYZL1, CSAD, CSMD1, CTNNA2, CTNND2, CTSB, CTSD, CWF19L1, CYCS, CYFIP2, DACT3, DCAF16, DCAF6, DCAF8, DCTN5, DCUN1D4, DDX19A, DDX51, DENND1B, DENND3, DENND4A, DIRAS1, DLG2, DLGAP1, DMD, DMTF1, DNAAF2, DNAJC24, DNAL1, DNM1, DOCK3, DOCK4, DPP10, DPYSL2, DSCAM, DSEL, DUSP8, DYDC1, DYNC1I1, DYNC1I2, EEF1AKMT2, EEF2K, EIF2AK2, EIF2S3, EIF4E, ELP2, EMC1, ENAH, ENC1, ENSA, EPB41L2, EVI5, EXOG, FAABTP, FADS1, FAHD2B, FAM120AOS, FAM184B, FAM20B, FAM25A, FASTK, FASTKD2, FBH1, FBXL17, FBXL18, FBXL20, FBXL4, FBXO25, FGF14, FLRT2, FLYWCH1, FMN2, FMNL2, FNTA, FOXN3, FRG1, FRMD4A, FRMD5, FRRS1L, FURIN, FZD3, GABBR2, GAD2, GATC, GATD1, GATD3, GCDH, GCFC2, GDPD1, GFOD2, GGA2, GIPC2, GLS, GLUD2, GM2A, GNB4, GNL3L, GNPNAT1, GNPTAB, GOLGA3, GOLPH3L, GON4L, GPATCH2L, GPC1, GPHN, GPI, GPM6A, GPR26, GPR75-ASB3, GRAMD1B, GREB1, GRIA1, GRIA2, GRIA4, GRIK1, GRIK2, GRIN2A, GRIN2B, GRK3, GRSF1, GSK3B, GSR, GTF2F1, GTF2H3, GTF2H5, GTF2I, GTPBP10, H2AC21, H2AZ2, HAPSTR1, HAUS2, HCN1, HEATR5B, HECTD4, HIVEP2, HMG20A, HNRNPA1L2, HNRNPC, HNRNPH2, HOOK3, HP1BP3, HPCAL4, HS2ST1, HYCC2, ICA1L, ICMT, IDS, IFIT3, IFNAR1, IFT46, IKBIP, IL17RB, IL1RAPL1, ILDR2, INIP, INO80D, INPP5B, ITCH, JAKMIP2, JMY, KALRN, KANK3, KAT8, KATNBL1, KAZN, KCNA1, KCNIP4, KCNK1, KCNQ5, KCNT1, KCTD16, KHDC1, KHDRBS3, KIAA0930, KIAA1143, KIAA1958, KIDINS220, KIF1B, KIF3A, KIF3B, KIZ, KLC1, KLHL11, KLHL8, KMT2C, KMT2E, KNL1, KPNB1, KRIT1, LAMTOR3, LDB1, LDB2, LIMCH1, LMTK2, LNPK, LONP2, LRFN5, LRP1B, LRP6, LRRC7, LRRFIP1, LRRFIP2, LRRTM4, LSAMP, LSM11, LUC7L2, LYRM2, LYRM7, LZTS3, M6PR, MAGT1, MAN2A1, MAP1B, MAP3K10, MAP6, MAPK10, MAPK15, MAPRE1, MARCHF1, MAT1A, MATR3, MAVS, MBP, MCM4, MCTS2, MCUR1, MDM2, MDM4, MEA1, MEAF6, METTL2A, METTL6, MFN1, MGAT4A, MIB2, MICAL2, MIGA1, MIGA2, MKLN1, MMACHC, MON2, MORF4L2, MPHOSPH8, MPRIP, MRI1, MRPL23, MRPL30, MRPS16, MRPS21, MRPS22, MRTFB, MRTO4, MSANTD3-TMEFF1, MT1G, MT2A, MTCL2, MTDH, MTPAP, MYT1L, N4BP2L2, NABP2, NALF1, NAP1L1, NASP, NAV1, NBPF10, NCAM2, NCEH1, NDRG4, NDST3, NDUFA10, NDUFS1, NDUFV3, NEDD4L, NEGR1, NEIL1, NELL2, NEXN, NFAT5, NFIC, NGRN, NICN1, NIN, NKAIN2, NLGN1, NLK, NOCT, NOM1, NOVA1, NPAS3, NPM2, NPTXR, NRCAM, NRF1, NRG3, NRXN1, NRXN3, NSF, NSL1, NTRK2, NUDT2, NXPE3, OGA, OIP5, OLFM3, OPA3, OPHN1, OTUD7B, OXR1, PACSIN2, PAFAH1B1, PAICS, PARVB, PCBD2, PCDH1, PCDH11X, PCDH9, PCMTD1, PCNP, PCSK1N, PDCD7, PDE4B, PDE4D, PDE4DIP, PDE5A, PDP2, PECR, PEMT, PEX1, PEX13, PEX26, PEX5L, PFKP, PGAM5, PGBD5, PHACTR1, PHAX, PHC3, PICALM, PINK1, PITPNC1, PKD1, PLCB1, PLEKHA2, PLEKHH1, POGZ, POLB, POLG2, POLR1E, PPCS, PPFIBP1, PPIA, PPM1B, PPM1K, PPP1R12B, PPP2R2B, PPP3CA, PRKCSH, PRR36, PRXL2A, PSAP, PSIP1, PSMB2, PTK2, PTN, PTPN11, PTPN18, PTPRD, PTPRT, PTPRZ1, PVR, QKI, R3HDM1, RAB11FIP4, RAB2B, RABGEF1, RAD1, RALYL, RASA1, RASAL2, RBBP4, RBBP9, RBFOX1, RBL2, RBM26, RBM3, RBM39, RBM8A, RBSN, REPS2, RFPL1, RGL4, RIC8B, RIMS2, RIMS3, RLIM, RNF157, RNF19B, RNF24, ROR1, RPL27A, RPL37A, RPL7L1, RPP14, RPS10-NUDT3, RPS20, RPSA2, RRAGD, RSL1D1, RSRP1, RTN1, RTN3, RTN4, RUFY2, SAR1A, SCAI, SCHIP1, SCN3B, SCP2, SDHAF4, SEC16A, SEMA6D, SENP6, SEPTIN11, SEPTIN7, SERHL2, SF3B3, SFXN1, SFXN5, SGTB, SH3GL3, SH3PXD2A, SIDT1, SIRPA, SLC12A6, SLC1A2, SLC1A3, SLC20A2, SLC25A27, SLC25A33, SLC25A51, SLC25A53, SLC2A11, SLC30A4, SLC35A3, SLC35E1, SLC35E2B, SLC38A6, SLC3A1, SLC4A8, SLC6A17, SLC7A14, SLC8A1, SLC9A7, SMAP2, SMARCAL1, SMG1, SMURF2, SNAI3, SNAPC3, SNRPD3, SNRPN, SNTB2, SNURF, SNX1, SNX6, SOBP, SOD2, SORBS1, SPAG9, SPECC1, SPIN1, SPNS2, SPOCK1, SPRING1, SPRYD7, SRP9, SRRM4, SRSF11, SSR1, SSR3, ST8SIA5, STEEP1, STK4, STUM, STX10, STX1B, SURF4, SVOP, SYAP1, SYN2, SYNJ2BP-COX16, SYT1, TAF1, TAFA1, TARS2, TCEAL3, TCP11L1, TEAD1, TENM2, TENT4B, TFDP2, TIMM50, TIPE1, TLDC2, TMEM150C, TMEM169, TMEM170A, TMEM268, TMEM35A, TMEM63B, TMPO, TMT1A, TNRC6A, TOM1L2, TOMM20, TOP6BL, TPD52L2, TPPP, TRAF6, TRIM2, TRIM9, TRIO, TRIP12, TRMT9B, TRO, TSPOAP1, TTC19, TTC3, TTC4, TTLL7, TUBA1C, TUBGCP5, TXNDC15, UBE2D3, UBE3A, UBR5, UCHL1, UGGT1, UNC79, UPF3A, USF3, VEZF1, VHL, VPS13C, VPS13D, VPS41, VPS4A, VPS53, WARS1, WDR33, WHAMM, WNK2, WSB2, XIAP, XPO1, XRRA1, ZBTB25, ZEB1, ZFP14, ZFP30, ZIM2, ZMAT3, ZMYM4, ZNF106, ZNF221, ZNF224, ZNF254, ZNF264, ZNF277, ZNF329, ZNF397, ZNF417, ZNF429, ZNF43, ZNF461, ZNF493, ZNF506, ZNF544, ZNF557, ZNF578, ZNF587, ZNF595, ZNF625, ZNF638, ZNF639, ZNF641, ZNF655, ZNF675, ZNF708, ZNF709, ZNF710, ZNF714, ZNF718, ZNF736, ZNF737, ZNF746, ZNF772, ZNF780A, ZNF780B, ZNF785, ZNF805, ZNF91, ZRANB1, ZSCAN30, ZSWIM6, ZYG11B

Column: NIHMS1512053-supplement-Sup_Table_5.xlsx-5b-Unnamed_7
Caption: a module enriched in editing sites that had significant association with diagnosis (Fig. 2d, **Supplementary Table 5**)
Genes (607): ABCA5, ABI1, ACER3, ACOX1, ADAM10, ADAM23, ADARB1, ADCYAP1R1, ADGRA1, ADGRB3, AEBP2, AFF4, AFG1L, AHI1, AHNAK2, AHR, AKAP5, AKT2, AKT3, ALMS1, ANAPC16, ANAPC5, ANK2, ANK3, ANKIB1, ANKRD28, ANKRD36, ANKRD36B, ANKS1B, ANO5, AP3S2, AP4S1, AP5B1, APAF1, ARFGEF3, ARHGAP26, ARHGEF12, ARHGEF18, ARIH2, ARL16, ARL4C, ASXL3, ATG12, ATG14, ATP1A3, ATP9A, ATRNL1, ATXN3, BAZ2B, BCAS4, BCAT1, BLTP1, BPNT1, BRI3BP, BRINP3, C11orf58, C15orf61, C19orf12, C2CD5, C2orf72, CABP1, CACNA1B, CACNA1D, CACNB4, CACNG8, CADM1, CADM2, CADPS, CALCOCO2, CAMK2A, CASKIN1, CBFA2T2, CBX5, CCDC144A, CCDC30, CCDC88A, CCNT1, CCNYL1, CDH18, CDH9, CDK13, CDS2, CEBPZOS, CELF1, CELF2, CELF5, CENATAC, CEP104, CEP97, CERCAM, CERS4, CFAP126, CHKA, CHL1, CILK1, CIPC, CLASP2, CLCC1, CLN8, CMC2, CNNM1, CNTN1, CNTNAP2, COX18, CPNE1, CPT1A, CRLF3, CRTC1, CRYM, CRYZL1, CSAD, CSMD1, CTNNA2, CTNND2, CTSB, CTSD, CYCS, CYFIP2, DACT3, DCAF16, DCAF6, DCAF8, DCTN6, DCUN1D4, DDX19A, DDX51, DENND3, DFFA, DGKI, DIRAS1, DLG2, DLGAP1, DMTF1, DNAJB4, DNAJC24, DNM1, DOCK3, DOCK4, DPP10, DPYSL2, DSCAM, DYNC1I1, DYNC1I2, EEF1AKMT2, EEF2K, EIF2AK2, EIF2S3, EIF3M, EIF4E, ELP2, EMC4, ENAH, ENC1, ENSA, EPB41L2, EVI5, EXOG, FAABTP, FADS1, FAHD2B, FAM120AOS, FAM184B, FAM20B, FASTK, FASTKD2, FBXL17, FBXL4, FBXO25, FGF14, FLRT2, FLYWCH1, FMNL2, FOXN3, FRG1, FRMD4A, FRMD5, FRRS1L, FZD3, GABBR2, GAD2, GATC, GATD1, GATD3, GCFC2, GDPD1, GFOD2, GGA2, GLS, GLUD2, GM2A, GNL3L, GNPTAB, GOLGA3, GON4L, GPATCH2L, GPC1, GPHN, GPI, GPM6A, GPR26, GRIA1, GRIA2, GRIA4, GRIK1, GRIK2, GRIN2B, GRK3, GRSF1, GSK3B, GSR, GTF2F1, GTF2H3, GTF2H5, GTPBP10, H2AC21, H2AZ2, HAPSTR1, HIVEP2, HMG20A, HNRNPC, HNRNPH2, HOMER2, HOOK3, HP1BP3, HPCAL4, ICA1L, ICMT, IDS, IFNAR1, IL17RB, IL1RAPL1, ILDR2, INIP, ITCH, JAKMIP2, KALRN, KAT8, KATNBL1, KAZN, KCNA1, KCNIP4, KCNK1, KCNQ5, KCNT1, KCTD16, KHDRBS3, KIAA0930, KIAA1143, KIDINS220, KIF3B, KLC1, KLHL11, KMT2C, LAMTOR3, LDB1, LDB2, LIMCH1, LIPA, LMTK2, LNPK, LONP2, LOXHD1, LRFN5, LRP1B, LRP6, LRRC7, LRRFIP1, LRRFIP2, LRRTM4, LSAMP, LSM11, LUC7L2, LYRM2, LYRM7, LZTS3, M6PR, MAGT1, MAN2A1, MANBA, MAP1B, MAP3K10, MAP6, MAPK10, MARCHF1, MATR3, MAVS, MBP, MCM4, MCTS2, MCUR1, MDM2, MDM4, MEAF6, MED28, METTL2A, METTL6, MFN1, MGAT4A, MICAL2, MIGA2, MKLN1, MMACHC, MON2, MORF4L2, MPHOSPH8, MPRIP, MRPL23, MRPL30, MRPS22, MRTFB, MRTO4, MT1G, MT2A, MTCL2, MTDH, MTPAP, MYT1L, N4BP2L2, NABP2, NALF1, NAP1L1, NASP, NCAM2, NCEH1, NDRG4, NDUFA10, NDUFC2, NDUFS1, NDUFV3, NEDD4L, NEGR1, NEIL1, NFAT5, NFIC, NIN, NKAIN2, NLGN1, NLK, NOCT, NOM1, NOVA1, NPAS3, NPM2, NPTXR, NRCAM, NRF1, NRG3, NRXN1, NRXN3, NSL1, NTRK2, NUDT2, NXPE3, OGA, OLFM3, OPA3, ORC2, OXR1, PACSIN2, PAFAH1B1, PAICS, PARVB, PCDH1, PCDH11X, PCDH9, PCMTD1, PCSK1N, PDCD7, PDE4B, PDE4D, PDE4DIP, PEG3, PEX1, PEX13, PEX26, PEX5L, PFKP, PGAM5, PGBD5, PHACTR1, PHAX, PHC3, PICALM, PINK1, PKD1, PLCB1, PLEKHH1, POGZ, POLR1E, PPFIBP1, PPIA, PPM1B, PPM1K, PPP1R12B, PPP2R2B, PPP3CA, PRDX5, PREPL, PRKCSH, PRR36, PSAP, PSIP1, PSMB2, PSMD12, PTK2, PTPN11, PTPN18, PTPRT, PTPRZ1, PVRIG, QKI, R3HDM1, RAB11FIP4, RAB2B, RAD1, RALYL, RASA1, RASAL2, RBBP4, RBBP9, RBFOX1, RBL2, RBM26, RBM3, RBM39, RBSN, RCCD1, REPS2, RFC5, RIC8B, RIMS2, RIMS3, RNF19B, RNF24, RPL27A, RPL37, RPL37A, RPL7L1, RPP14, RPS20, RRAGD, RRP36, RSL1D1, RSRP1, RTN1, RTN3, RTN4, RUFY2, SAMHD1, SAR1A, SATL1, SCAI, SCN3B, SDHAF4, SEC16A, SEMA6D, SENP6, SEPTIN7, SFXN1, SFXN5, SGTB, SH3GL3, SH3PXD2A, SIRPA, SLC12A6, SLC1A2, SLC1A3, SLC20A2, SLC25A27, SLC25A3, SLC2A11, SLC35A3, SLC35E1, SLC35E2B, SLC38A6, SLC3A1, SLC4A8, SLC6A17, SLC7A14, SLC8A1, SLC9A7, SMAP2, SMG1, SMURF2, SNAP23, SNAPC3, SNRPD3, SNRPN, SNTB2, SNX1, SOBP, SORBS1, SPAG9, SPIN1, SPNS2, SPOCK1, SPRING1, SPRYD7, SPTAN1, SRP9, SRRM4, SSR3, STEEP1, STK4, STUM, STX10, STX1B, SURF4, SYAP1, SYN2, SYNJ2BP-COX16, SYT1, TCEAL3, TCP11L1, TEAD1, TENM2, TIMM50, TIPE1, TMEFF1, TMEM117, TMEM170A, TMEM268, TMEM278, TMEM35A, TMEM63B, TMPO, TMT1A, TNRC6A, TOM1L1, TOM1L2, TOMM20, TOP6BL, TPD52L2, TPPP, TRAF6, TRIM2, TRIM69, TRIM9, TRIO, TRIP12, TRMT9B, TRO, TSPOAP1, TTC19, TTC3, TTC4, TTLL7, TUBA1C, TXNDC15, UBE2D3, UBR5, UCHL1, UGGT1, UNC79, UPF3A, VEZF1, VHL, VPS13C, VPS13D, VPS41, VPS4A, WDR33, WNK2, WSB2, XIAP, XPO1, XRCC5, ZEB1, ZFP14, ZFP30, ZMAT3, ZNF221, ZNF224, ZNF254, ZNF264, ZNF329, ZNF397, ZNF417, ZNF429, ZNF43, ZNF461, ZNF493, ZNF506, ZNF557, ZNF587, ZNF625, ZNF638, ZNF639, ZNF641, ZNF655, ZNF675, ZNF708, ZNF714, ZNF721, ZNF736, ZNF737, ZNF746, ZNF772, ZNF780A, ZNF780B, ZNF805, ZNF808, ZNF91, ZRANB1, ZSCAN30, ZSWIM6, ZYG11B

Column: NIHMS1512053-supplement-Sup_Table_5.xlsx-5c-Unnamed_5
Caption: a module enriched in editing sites that had significant association with diagnosis (Fig. 2d, **Supplementary Table 5**)
Genes (530): AASS, ACBD7, ACER3, ACOX1, ACSL6, ADCYAP1R1, ADGRB3, AHI1, AHNAK, AHNAK2, AHR, AKAP6, AKT2, ANAPC16, ANAPC5, ANKRD10, ANKRD13C, ANKRD28, ANKRD36, ANKS1B, AP3S2, AP4S1, AP5B1, APAF1, APOL2, APOOL, ARB2A, ARFGEF3, ARHGAP26, ARHGEF12, ARHGEF18, ARID1B, ASH1L, ASXL2, ATAD3B, ATG12, ATG14, ATRNL1, ATXN3, B4GALT2, BBOF1, BCAT1, BDH1, BIRC6, BLTP1, BPNT1, BRINP3, C15orf61, C19orf12, C2CD5, C2orf72, CABP1, CACNG8, CADM2, CADPS, CALM2, CAMK2A, CBFA2T2, CBX5, CCDC144A, CCDC73, CCNT1, CCNYL1, CDK13, CDKL1, CDS2, CEBPZ, CELF1, CELF2, CELF5, CENATAC, CEP97, CERCAM, CERK, CERS4, CFAP126, CHD8, CHKA, CHP1, CILK1, CIPC, CLASP2, CLCC1, CLEC18C, CLN8, CMC2, CMKLR2, CNTNAP2, COG3, COQ7, COX11, COX15, COX18, CRCP, CRLF3, CRTC1, CSMD1, CSTF3, CTNND2, CTSB, CTSD, CWF19L1, CYCS, DACT3, DCAF16, DCAF6, DCAF8, DCTN5, DDX19A, DENND1B, DENND4A, DESI1, DLG2, DMTF1, DNAL1, DNM1, DOCK4, DPP10, DPYSL2, DSCAM, DSEL, DST, DUSP3, DYDC1, ECSIT, EEF1AKMT2, EEF2K, EIF2AK2, EIF4EBP2, EMC1, ENAH, ENSA, EPB41L2, EPB41L4B, EVI5, FAABTP, FADS1, FAM120AOS, FAM184B, FAM20B, FASTK, FBXL18, FBXL20, FGF14, FLRT2, FLYWCH1, FMN2, FRG1, FRMD5, FRRS1L, FZD3, GAK, GATC, GATD1, GCDH, GCFC2, GFOD2, GIPC2, GLS, GM2A, GNAL, GNB4, GNPNAT1, GOLGA3, GON4L, GPATCH2L, GPI, GPR75-ASB3, GREB1, GRIA2, GRIA4, GRIK2, GRIN2B, GRK3, GRSF1, GSK3B, GSR, GTF2H3, H2AC21, H2AZ2, HAPSTR1, HAUS2, HCN1, HEATR5B, HIVEP2, HMG20A, HNRNPC, HNRNPH2, HOOK3, HP1BP3, HPCAL4, HS2ST1, HYCC2, ICMT, IFNAR1, IFT122, IFT46, IGFBP5, IKBIP, IL17RB, ILDR2, INIP, INO80D, IPO5, IRF2BPL, ISOC2, JAKMIP2, JRK, KCNIP4, KCNQ3, KCNQ5, KDM4C, KHDC1, KIAA0930, KIAA1143, KIAA1958, KIF1B, KIF3A, KIZ, KLC1, KLHDC1, KLHL11, KMT2E, KRIT1, LAMP2, LAMTOR3, LIMCH1, LMTK2, LNPK, LONP2, LRP1B, LRP6, LRRTM4, LSAMP, LSM11, LUC7L2, LYRM2, LYRM7, M6PR, MAGT1, MAP1B, MAP3K10, MAPK10, MARCHF1, MARCHF2, MARCHF4, MCM4, MCUR1, MDM2, MDM4, MED18, METTL2A, MFN1, MIGA1, MINK1, MMACHC, MON2, MPHOSPH8, MPRIP, MRI1, MRPL30, MRPL38, MRPL42, MRPS16, MRPS21, MRPS22, MRPS30, MRTO4, MT1G, MT2A, MTCL2, MTDH, MTPAP, MYT1L, N4BP2L2, NALF1, NAP1L1, NAV1, NBPF10, NCAM2, NCEH1, NCR3LG1, NDRG4, NDUFA10, NDUFS1, NDUFV3, NEB, NEDD4L, NEGR1, NEIL1, NFIC, NICN1, NKAIN2, NLGN1, NOCT, NOL9, NOVA1, NRCAM, NRF1, NRG3, NRXN1, NRXN3, NUDCD3, NXPE3, OCIAD1, ODF2L, OGA, OTUD7B, PAFAH1B1, PAICS, PCDH11X, PCDH11Y, PCDH9, PCNP, PDCD7, PDE4B, PDE4DIP, PDE5A, PECR, PEX1, PEX26, PGAM5, PHACTR1, PHAX, PHC3, PIGX, PINK1, PITPNC1, PKD1, PLCB1, PLEKHA2, PLEKHH1, POGZ, POLG2, POLR1E, PPIA, PPM1B, PPM1K, PPP1R12B, PPP2R2B, PRICKLE2, PRKD3, PSAP, PSMB2, PSPC1, PTPN4, PTPRD, PTPRT, PVR, QKI, R3HDM1, RAB11FIP4, RAB2B, RABGEF1, RAD1, RALYL, RASA1, RBBP4, RBBP9, RBM39, RBM4, RBM8A, RBSN, REPS2, RFFL, RFPL1, RGS7, RIMS2, RIMS3, RLIM, RNF24, ROR1, RPL27A, RPL7L1, RPRD2, RPS20, RPSA2, RSL1D1, RTN4, SAMM50, SAR1A, SCAI, SCN3B, SCP2, SDHAF4, SEC16A, SEMA6D, SENP6, SEPTIN11, SERHL2, SGTB, SH3PXD2A, SIDT1, SLC12A6, SLC1A2, SLC20A2, SLC25A29, SLC25A3, SLC25A33, SLC25A51, SLC2A11, SLC30A4, SLC35A3, SLC35E1, SLC35E2B, SLC38A6, SLC3A1, SLC4A8, SLC6A17, SLC9A7, SMARCAL1, SMG1, SMURF2, SNAPC3, SNRPD3, SNRPN, SNURF, SNX1, SNX6, SOD2, SON, SPAG9, SPECC1, SPNS2, SPRING1, SPRYD7, SPTBN2, SRP9, SSR1, SSR3, STAU1, STEEP1, STK4, STX10, STX1B, STXBP5L, SUFU, SURF4, SYAP1, SYNJ2BP-COX16, SYT1, TAF1, TAFA1, TEAD1, TENM2, TENM4, TENT4B, TFDP2, TIMM29, TIPE1, TLDC2, TMEM150C, TMEM165, TMEM170A, TMEM223, TMEM245, TMEM63B, TMPO, TMT1A, TNRC6A, TOMM20, TOP6BL, TPPP, TRAF6, TRIM9, TRIP12, TRMT9B, TTC3, TTC4, TTL, TTLL7, TUBA1C, TXNDC15, UBE2D3, UBE2W, UBE3A, UBXN4, UGGT1, UNC45A, UNC80, UPF3A, UQCRHL, VHL, VPS13C, VPS41, VWA5B2, WARS1, WDR33, WSB2, XIAP, ZBTB24, ZDBF2, ZEB1, ZFP14, ZFP30, ZIM2, ZMYM4, ZNF106, ZNF154, ZNF221, ZNF224, ZNF254, ZNF256, ZNF397, ZNF417, ZNF43, ZNF430, ZNF493, ZNF544, ZNF557, ZNF585A, ZNF587, ZNF594, ZNF595, ZNF626, ZNF638, ZNF639, ZNF655, ZNF675, ZNF708, ZNF710, ZNF714, ZNF772, ZNF776, ZNF780A, ZNF780B, ZRANB1, ZSCAN30, ZSWIM6, ZYG11B

Column: NIHMS1512053-supplement-Sup_Table_5.xlsx-5c-Unnamed_7
Caption: a module enriched in editing sites that had significant association with diagnosis (Fig. 2d, **Supplementary Table 5**)
Genes (427): ACER3, ACOX1, ADAM10, ADCYAP1R1, ADGRB3, AHI1, AHNAK, AHNAK2, AHR, AKT2, ANAPC16, ANAPC5, ANKRD28, ANKRD36, ANKS1B, AP3S2, AP4S1, AP5B1, APAF1, APOL2, ARFGEF3, ARHGAP26, ARHGEF12, ARHGEF18, ASH1L, ATG12, ATG14, ATRNL1, ATXN3, B4GALT2, BCAT1, BDH1, BLTP1, BPNT1, BRINP3, C15orf61, C19orf12, C2orf72, CABP1, CACNG8, CADM2, CADPS, CALM2, CAMK2A, CBFA2T2, CBX5, CCDC144A, CCNT1, CCNYL1, CDK13, CDS2, CEBPZOS, CELF1, CELF2, CELF5, CENATAC, CEP97, CERCAM, CERK, CERS4, CFAP126, CHKA, CILK1, CIPC, CLASP2, CLCC1, CLN8, CMC2, CNTNAP2, COG3, COQ7, COX15, COX18, CRLF3, CRTC1, CSMD1, CTNND2, CTSB, CTSD, CYCS, DACT3, DCAF16, DCAF6, DCAF8, DCTN6, DDX19A, DESI1, DLG2, DMTF1, DNAJB4, DNM1, DOCK4, DPP10, DPYSL2, DSCAM, DUSP3, ECSIT, EEF1AKMT2, EEF2K, EIF2AK2, EIF3M, EIF4EBP2, EMC4, ENAH, ENSA, EPB41L2, EVI5, FAABTP, FADS1, FAM120AOS, FAM184B, FAM20B, FASTK, FGF14, FLRT2, FLYWCH1, FRG1, FRMD5, FRRS1L, FZD3, GATC, GATD1, GCFC2, GFOD2, GLS, GM2A, GNAL, GOLGA3, GON4L, GPATCH2L, GPI, GRIA2, GRIA4, GRIK2, GRIN2B, GRK3, GRSF1, GSK3B, GSR, GTF2H3, H2AC21, H2AZ2, HAPSTR1, HIVEP2, HMG20A, HNRNPC, HNRNPH2, HOOK3, HP1BP3, HPCAL4, ICMT, IFNAR1, IFT122, IL17RB, ILDR2, INIP, IPO5, IRF2BPL, ISOC2, JAKMIP2, JRK, KCNIP4, KCNQ3, KCNQ5, KIAA0930, KIAA1143, KIAA1586, KLHL11, LAMP2, LAMTOR3, LIMCH1, LMTK2, LNPK, LONP2, LRP1B, LRP6, LRRC7, LRRTM4, LSAMP, LSM11, LUC7L2, LYRM2, LYRM7, M6PR, MAGT1, MAP1B, MAP3K10, MAPK10, MARCHF1, MARCHF2, MCM4, MCUR1, MDM2, MDM4, MED18, METTL2A, MFN1, MIGA1, MINK1, MMACHC, MON2, MPHOSPH8, MPRIP, MRPL30, MRPL38, MRPL42, MRPS22, MRPS30, MRTO4, MT1G, MT2A, MTCL2, MTDH, MTPAP, MYT1L, N4BP2L2, NALF1, NAP1L1, NCAM2, NCEH1, NCR3LG1, NDRG4, NDUFA10, NDUFC2, NDUFS1, NDUFV3, NEDD4L, NEGR1, NEIL1, NFIC, NKAIN2, NLGN1, NOCT, NOL9, NOVA1, NRCAM, NRF1, NRG3, NRXN1, NRXN3, NXPE3, ODF2L, ODR4, OGA, PAICS, PARVB, PCDH11X, PCDH9, PDCD7, PDE4B, PDE4DIP, PEG3, PEX1, PEX26, PGAM5, PHACTR1, PHAX, PIGX, PINK1, PKD1, PLCB1, PLEKHH1, POGZ, POLR1E, PPIA, PPM1B, PPM1K, PPP1R12B, PPP2R2B, PREPL, PSAP, PSMB2, PSMD12, PSPC1, PTPN4, PTPRT, PTPRZ1, PVRIG, QKI, R3HDM1, RAB11FIP4, RAB2B, RAD1, RALYL, RASA1, RBBP4, RBBP9, RBM39, RBM4, RBSN, RCCD1, REPS2, RFC5, RFFL, RGS7, RIF1, RIMS3, RNF24, RPL14, RPL27A, RPL37, RPL37A, RPL7L1, RPS20, RSBN1L, RSL1D1, RTN4, SAMHD1, SATL1, SCAI, SCN3B, SDHAF4, SEC16A, SENP6, SGTB, SH3PXD2A, SLC12A6, SLC1A2, SLC20A2, SLC25A29, SLC25A3, SLC2A11, SLC35A3, SLC35E1, SLC35E2B, SLC38A6, SLC3A1, SLC4A8, SLC6A17, SLC9A7, SMG1, SMURF2, SNAP23, SNAPC3, SNRPD3, SNRPN, SNX1, SON, SPAG9, SPNS2, SPRYD7, SPTBN2, SRP9, SSR3, STEEP1, STK4, STX10, STX1B, STXBP5L, SUGT1, SURF4, SYAP1, SYNJ2BP-COX16, SYT1, TCP11L1, TEAD1, TENM2, TENM4, TIMM29, TIPE1, TMEM165, TMEM170A, TMEM223, TMEM278, TMEM63B, TMPO, TMT1A, TNRC6A, TOM1L1, TOMM20, TOP6BL, TPPP, TRAF6, TRIM9, TRIP12, TRMT9B, TTC3, TTC4, TTL, TTLL7, TUBA1C, TXNDC15, UBE2D3, UBXN4, UGGT1, UNC80, UPF3A, UQCRHL, VHL, VPS13C, VPS41, VWA5B2, WDR33, XIAP, XRCC5, YIPF4, ZBTB24, ZEB1, ZFP14, ZFP30, ZNF154, ZNF221, ZNF224, ZNF254, ZNF256, ZNF397, ZNF417, ZNF43, ZNF430, ZNF493, ZNF557, ZNF585A, ZNF587, ZNF594, ZNF638, ZNF639, ZNF655, ZNF675, ZNF708, ZNF714, ZNF772, ZNF776, ZNF780A, ZNF780B, ZRANB1, ZSCAN30, ZYG11B
